Paper: PMC6858476
Source: Rummagene, which extracts columns of genes from supplementary tables. Genes are given as human symbols even where the study used another organism, and not in the table's order.

Column: er.2018-00262.nxml--Enzymes_Involved
Caption: glucocorticoid metabolites are invaluable for the diagnosis of CYP21A2 deficiency (13) [Fig. 2A (13–28); **Table 2**]  Substrate/Product Ratios of Urine Steroid Metabolites Used for the Biochemical Diagnosis of Inborn Errors of SteroidogenesisCYP21A2 and PORCYP17A1 and PORCYP17A1 and CYB5A and PORPORCYP11B1HSD3B2HSD11B2HSD11B1/H6PDHSRD5A2HSD17B3
Genes (6): CYP11B1, HSD11B2, HSD17B3, HSD3B2, POR, SRD5A2
